Paper: PMC5386218
Source: Rummagene, which extracts columns of genes from supplementary tables. Genes are given as human symbols even where the study used another organism, and not in the table's order.

Column: srep09802.nxml--Gene
Caption: which allowed us to equate one threshold cycle difference. RT-qPCR primers are listed in **Table 3**  List of primers used for RT-qPCRCyclophilin (PPID)GAPDHp53 (TP53)DAAM1DAAM2FHOD1FHOD3FMNL1FMNL2FMNL3INF1INF2DELPHILLINFMN1FMN2mDia1 (DIAPH1)mDia2 (DIAPH3)mDia3 (DIAPH2)
Genes (14): DAAM1, DAAM2, DIAPH1, DIAPH3, FHDC1, FHOD1, FHOD3, FMN1, FMN2, FMNL1, FMNL2, FMNL3, GAPDH, INF2
